Paper: PMC8270845 (part 3 of 7)
Gene lists read by software from the paper's tables and supplementary files (Rummagene). Names were converted to human gene symbols, whatever the organism studied; row order is not kept.

Column: 401_2021_2322_MOESM3_ESM.xlsx-Tab_2-Unnamed_6
Caption: Supplementary file3 (XLSX 1109 KB)
Genes (924): RHOJ, OSGIN2, VCL, EYA2, MGAT4C, CHN2, RBPMS, MYO1E, SLC4A8, ENOSF1, GLDN, NRXN1, QDPR, PAMR1, LGR5, RGMA, AGL, ARHGEF10L, NLGN1, RYBP, OGFRL1, PLXNA2, TIMP2, SIDT1, PPP1R16B, SPIRE1, MYO9A, ABI3BP, FLRT2, DNAJB1, NIPAL3, DDIT4, LRRC4C, CERS2, KCNN2, HIPK2, ABR, ERBB3, COBL, TMEM165, ZRANB2, PHF21B, NOTCH2, PTPRM, IGFBP5, PIK3C2B, ZNF438, GRM3, DPYSL3, OSBPL11, CNP, HSPA1A, CHPT1, HSPB1, MYRF, SSBP2, PDE4D, TMTC4, CASK, CNN3, LPP, KCNJ3, WDR49, HLA-E, MVB12B, OGA, CAMK2D, ID3, TFRC, EHBP1, COL5A3, PLD1, MAG, P4HA1, MED13L, ZDHHC20, ECHDC2, CADM4, RHOBTB3, OSBPL6, CLEC16A, NDRG1, CD99, ARHGAP12, ANTXR1, CNTNAP3B, NPIPB5, SIRT2, GUCY1A1, PLCB1, INTS6, NKAIN3, TDRD3, SETD5, FGF2, CDH20, DKK3, MARCKSL1, NCOA1, SLCO1A2, DSCAM, POLR2F, NTM, MED12L, EDNRB, FADS1, TMEFF2, WWC1, GPR37, LRIG1, SLC25A37, PTGDS, RNF19A, CAMK2B, ARHGEF2, IQGAP1, TTLL7, LSAMP, VAMP2, LAMP1, ASB3, STXBP5, FAR1, INSR, MAP4K5, TNIK, ZC3H12C, ITCH, ETNPPL, HMGB1, BMPR1B, OPCML, SLCO1C1, CALM2, LIFR, EPB41L2, RPS6KA2, PGAM2, EPS15L1, WNK2, NT5DC1, PLLP, TCF7L2, TSC22D1, CDK6, GFAP, CALM1, PREX2, ATP1B2, DTNA, L3MBTL4, AKT3, LUC7L3, NECAB1, PARD3B, PTK2, PPP1R12B, AHCYL2, SH3D19, ABI1, INTU, HSPB8, LGI1, TMTC2, MAGI1, TGFBR3, H3-3B, ARMH1, EPN2, NEGR1, MTSS2, OTUD7A, AGTPBP1, KIAA0930, NCOA7, MBP, RHOT1, ARHGEF26, ZFP36L2, TXNIP, MAT2A, RNF220, SLC25A13, BMP2K, TUBA1A, MYBPC1, LANCL1, DHRS3, DIP2C, SCARB2, SLAIN1, SCD5, CHL1, BCAS1, MAL, ST18, ALCAM, RORB, ZKSCAN1, WFS1, FRMPD2, BCKDHB, VIM, TMEM63A, SSH2, LRP1, FDFT1, SAT1, B3GAT2, FMNL2, MAGI2, PRKCA, CLMN, FIGN, SEMA3B, MT2A, IMMP2L, ZEB2, DPP10, TRPS1, SLC48A1, FAM124A, RNF130, DLG2, PGRMC1, APC, CSGALNACT1, AFF1, LAMP2, SYTL4, ADD3, CLIP1, PTMA, TF, SPOCK1, FOLH1, F3, CELF2, ADAMTS9, SPARCL1, CD38, ARHGAP26, STON2, CD82, TMT1A, DENND5A, ENTREP1, CAMK2G, QTMAN, SMYD3, MACF1, KREMEN1, CNDP1, ABCA1, ARHGEF12, SFXN5, HADHB, GLI3, SH3GL3, PACS2, TRPM3, MDGA2, CAST, GREB1L, CYP4F3, ENOX1, RTN3, ERBB4, ARHGAP5, USP54, VEGFA, SLC5A11, LAMA4, CPEB4, PDLIM5, VWA1, PRKN, ZFP36L1, SPTAN1, ADCY8, MAP3K5, ACKR3, PLP1, EYA1, ZNRF3, YWHAB, EVA1C, UBE2R2, PIP4K2A, OLIG1, KCND2, PKIA, RASSF8, COLGALT2, TSHZ2, KANK1, OPHN1, DGKB, PPP2R2B, SLC14A1, ANGPT1, SLC1A3, GAB1, MT3, MAP4K4, XPR1, CDH4, GAB2, KLHL32, DNER, LITAF, VDAC3, TTYH2, ANAPC5, PTTG1IP, RNF144A, HSP90AB1, PPFIA1, APOD, DGKG, DLGAP1, DST, NPAS3, BCL2L14, ATP13A4, LMTK1, PLCE1, FUT9, ADGRL3, DIP2B, BNC2, ASPH, ADARB2, KCNMA1, SLC30A9, EFHD1, RAP1A, TJP2, PRKG1, NCKAP5, CARNS1, MSI2, ADM, MTUS1, SRCIN1, SERINC3, DOCK9, LONP2, ARRDC4, PRDM16, PALM2AKAP2, ST7, FERMT2, KIF5C, TLE1, STIM1, NCAM1, HSPA2, BMPR1A, ANOS1, ID4, TEAD1, MTMR7, NRXN3, SLC25A18, DOCK7, FOS, HPSE2, TTC28, PDE1A, RGS6, ARHGAP21, SECISBP2L, TNRC6A, JAM3, ZMAT1, SLCO3A1, PLEC, EDIL3, PMP22, AKAP6, CDKN1C, SPP1, GJB1, VCAN, SEC14L5, SNX1, SYT11, NRCAM, SCD, HES1, ACOT11, UBE2E2, TMSB4X, ANK2, RANBP3L, ZNF536, SPOCK3, ITPKB, CDH2, PTPRZ1, CDK19, NR2F1, PHLPP1, ABCA2, ROBO1, OSBPL1A, CNTNAP2, MOBP, P2RX7, TTYH1, PPM1H, MAPRE2, ZBTB20, ARHGAP32, LHFPL3, ARFGEF3, SLC38A1, CACHD1, ENO1, SRPK2, ATP8A1, SGIP1, FRYL, CACNA2D3, MAP3K13, NDE1, PRRT2, RETREG1, GNG7, SOX2, LIPA, BCAS3, C10orf90, SLC1A2, MAPK4, PSEN1, CTDSPL, PLPP3, KCNH8, FAT3, CSRNP3, GPM6B, APBB2, RNASE1, DPYSL5, SLC4A4, GPC5, KLF12, LTBP1, PTPRD, SNCAIP, SIK2, EFEMP1, ZCCHC24, MOB3B, UNC80, PDE3A, ENDOD1, PRNP, LRRC8D, EVI2A, ZC2HC1A, ADCY2, CACNA1A, CERS6, SAMD12, SPTLC2, MAOB, SLC24A4, GOLGA7, RAPGEF5, NKAIN2, ELMO1, AGT, EGFR, GLIS3, PPP1R3C, RBMS3, LHFPL6, LPAR1, RTN4, PAX6, FOXN2, SELENOP, BIN1, CLU, RASGRP3, MAST4, HSP90AA1, FRMD5, IL17D, RFX3, PHACTR4, NR3C2, MT1E, STMN4, PKM, MT1M, REV3L, PRUNE2, MFHAS1, FGD6, PDE4DIP, ITGA2, NPL, LRRC7, UVRAG, MAN2A1, RFX2, PITPNC1, AHCYL1, PAM, TPD52L1, GABBR1, CA8, PLEKHA5, SPOP, PICALM, NRG3, MBD5, SEMA3A, MKLN1, KLHL4, ZDHHC9, SYNJ2, CPM, NAV3, CNTN1, ANKDD1A, YWHAQ, AMZ2, SYT17, CDK18, TMEM144, ANKH, NENF, KLK6, RAB40B, ZNF638, SH3KBP1, SLC18B1, GAREM1, KIF1B, ABCA8, PLOD2, PCSK5, RASGRF2, UBC, GNAQ, PDE4B, PDE7B, LPIN1, GPM6A, PBX1, YAP1, ELOVL1, TMEM47, CHD9, LRP1B, HIP1, DNAJC6, TGFB2, ARHGEF4, LIMCH1, PTN, ELP4, RYR3, CAPN2, ADAMTSL3, NFIB, RCAN2, EPHA6, COL4A5, NEBL, LAMA1, SERINC1, ATP1B1, RICTOR, ITPR2, MYO1D, CNTN2, PPP1R21, LHPP, ID2, ITSN1, ADRA1A, PDZRN3, RIMKLB, CDC14A, MAN1C1, PHLDB1, ACSS1, TULP4, C2orf72, MTSS1, PSD2, KCTD8, GRAMD2B, GNAI2, RHEB, MYOM1, CD44, EXOC6B, SLC16A9, TSPAN5, PRRX1, PFKFB3, DDX17, TNC, GJA1, ACSS3, PRDX6, SGCD, GLUD1, FTH1, WLS, CADPS, PRRG1, LRRC3B, CYRIB, SORL1, NAPEPLD, GLTP, BCL2, BAALC, B2M, ASTN2, GABRB1, TUBB4A, NCAN, KPNB1, MYO5A, FAM107B, CACNA2D1, SERPINI2, APP, DLG1, TOB1, PLCB4, CCDC88A, SOX6, AQP1, PPP3CA, ANK3, DOCK5, ZHX2, NAV2, DLC1, PEX5L, SYNPO2, CLDN11, RGS20, DPYD, CTNNA2, PRKD1, FYN, APOE, SOX5, PFKP, SUN2, PPP1R14A, ATP2B4, SLC7A2, RPL13A, ANO4, ACER3, FUT8, QKI, FEZ1, SLC39A12, CTTNBP2, WASF3, PARD3, WIPF1, SASH1, ACSBG1, GEM, ADGRV1, MT-ND4, PFKFB2, PDK4, ARL8A, EFNA5, TPPP, AMER2, NADK2, ZFHX3, SPON1, MAML2, EZR, KIRREL3, SOX9, ARNT2, SBF2, GPC6, ANKFN1, ZFAND5, SLC44A1, RNF19B, CD9, SMAD9, BACE1, DOCK10, ASTN1, PRCP, PPP2R2A, PON2, PDE8A, TSC22D2, JUN, IRS2, CDHR3, SERPINI1, COL21A1, STK33, STMN1, BICD1, SEMA4D, CARMIL1, WWOX, ERMN, PKP4, HHATL, GSN, PXK, PRR5L, KIF13A, PHYHIPL, NTRK3, KCNIP4, DCLK2, NPC1, ADGRA3, PALLD, IRAG1, LMO3, PTPRK, AOPEP, OFD1, CSTPP1, CPE, AP1S2, ANLN, BCL6, MAP1B, SLC12A2, REPS1, AK5, SLC24A2, CCN1, SOX10, STK39, DNM3, TMEM59, FARP1, RHOB, RORA, PAQR8, SDC4, ATP10B, AHNAK, ASPA, TMEM232, PLPPR1, BRINP1, TAB2, AGAP1, APLP1, HECW2, PLCL1, MEIS2, MAPK10, CREB5, CAMK2N1, ACAP2, PACS1, ANKS1B, ARHGEF6, CTNND2, ZNF423, TRIM2, HSPA1B, IFITM3, SMAD1, ANGPTL4, PCDH9, CTNNA3, TIMP3, ADGRB3, RASGRF1, HIF3A, FZD3, FAM13C, DAPK1, MBNL2, IGFBP7, PLCH1, UNC5C, PLAAT3, TMTC1, VRK2, NTRK2, PDE1C, ITGA6, LDB3, STXBP5L, SORBS1, SGK1, MLC1, TRIL, C1orf21, CLASP2, SIK3, PDZD2, XYLT1, ADIPOR2, FRMD4B, ATP1A2, CRYAB, DCAF5, GOLIM4, IL1RAPL1, ALDOC, PLEKHB1, OPALIN, FOXG1, STOM, ALDH7A1, GNA14, RBFOX1, ITGB4, RFX4, GALNT15, GNAI1, LPGAT1, PEBP1, AQP4, FAM107A, PIEZO2, AGPAT4, CNKSR2, PLEKHH1, ACSL1, SORT1, HIF1A, KALRN, MTDH, PRXL2A, SHROOM3, CERCAM, SLC7A11, DMD, OLIG2, JUNB, ACTB, MOG, ITGA7, FAM184A, HS3ST5, FNIP2, CMTM5, GOLGA8B, SLC22A23, NFAT5, PCSK6, IGSF8, PTP4A2, NIPSNAP2, GRID1, ZHX3, NPAS2, HHIP, BAG3, THRB, ACTN4, DNAJB2, ITGB8, FA2H, PTPRG, KIAA1958, SERPINA3, CST3, FBXL17, NALF1, CRB1, PNISR, DAAM1, DRC11, NXPE3, CACNB2, KCNMB4, EML2, MGST1, PPM1K, TCF12, UGT8, TBC1D12, IQCK, BTBD3, DDAH1, DBI, DYNC1I2, KCNN3, MID1, ENPP2, FBXL7, FGFR2, SOX8, NLK, SERPINE2, DCLK1, RNF13, NFIA, SHTN1, TOX, DSCAML1, RBPJ, CNTNAP4, RHOU, MAP7, CLDND1, FGFR3, SHROOM4

Column: 401_2021_2322_MOESM3_ESM.xlsx-Tab_2-Unnamed_12
Caption: Supplementary file3 (XLSX 1109 KB)
Genes (976): TRIM2, NFAT5, SLC22A23, PLOD2, PTPRK, HECW2, TNIK, NCKAP5, RNF19B, DOCK10, TMTC4, DOCK3, NPC1, MVB12B, MED13L, PPP1R21, LRP1, RAB31, SH3PXD2B, IQGAP1, TSPAN3, ZMYND8, EPS15L1, SPARCL1, GPC5, DSCAM, BAG3, SDC4, SORT1, TPD52L1, STON2, CDK18, PKD1, KCNH8, GRIN2C, PEA15, ADGRG1, FADS2, CELF2, MT1E, GNAI2, DYNC1I2, RB1CC1, SLC7A2, APBB2, GALNT18, TCF7L1, DNAJB1, SMG6, ITGA2, CAMK1D, TCF7L2, MYLK, RAPGEF1, PTMA, DOCK7, PPP1R12B, KCNE4, MAP4K5, RNF24, ITGB4, ACOT11, ZNF704, KDM4C, PRAG1, GNAI1, NXPE3, ATP1B2, TMEM87A, DIP2B, NDRG1, CTNNA3, SCD, EVL, RNF144A, AQP1, RAB11FIP3, AEBP1, C1orf198, CDHR3, FAXDC2, CERS6, GPM6B, GFPT2, NKAIN2, SCD5, ARHGEF2, PRRT2, ZFP36L1, F3, LDLR, MAG, DDIT4, ARHGEF12, ANKH, GAREM1, FGFR2, SMAD1, ANK2, PICALM, KANK1, OSBPL1A, RBPMS, DMD, MAL, ABCA2, PRKACB, KIRREL3, RNF13, ANLN, NEGR1, CDC42BPA, HERC1, KLHL24, ACTN2, LHFPL6, TRPM3, PCSK6, ARHGAP21, PPP2CB, DICER1, PEX5L, CYRIB, PFKFB2, HERC3, WSB1, ZCCHC24, PGRMC1, ZFYVE28, FAM20C, CACHD1, ST8SIA1, ABL2, FOLH1, LRRC7, JAM3, BAALC, PACS1, MAP7, PHLPP1, MTSS1, CCDC142, ECE1, RGMA, RPL15, CBR1, ENO2, BRAF, NRG3, DLG1, CNN3, NTM, AHNAK, RYR3, CDK6, BMPR1B, NIPAL3, LDB3, DKK3, TMEM144, GPC6, POFUT4, CHN2, MYO1D, FER1L6, KCNN3, PPFIA1, SLCO1A2, ARHGEF3, UBC, LPGAT1, YARS1, OGA, ANKDD1A, HTRA1, STMN4, NTRK3, CACNB2, PTN, FAR1, PMP22, NCOA7, ELL2, CPE, HES1, ANGPTL4, ZDHHC9, AIMP1, CAMTA1, RPL7A, FBXL7, SAMD12, ABCA8, NAV2, PTP4A2, CEBPD, EMCN, TMTC1, CCNY, CD47, RAC1, SLAMF6, PAX6, PRUNE2, CARM1, ATP9A, RHBG, ABI1, ADAMTS4, CARMIL1, ADGRV1, PAM, YAP1, HIF1A, PCCA, SLC30A9, MT-ND2, LRIG1, LAMP2, PDE1C, TGOLN2, GPRC5B, HSPB1, FERMT2, ARHGEF4, ITCH, PTBP2, TMEM38A, CAPSL, SMS, ETFB, DENND2B, EIF4G3, PCCB, MAN2A1, SLC25A13, ANO6, DLC1, SLC39A14, FRYL, ACACB, CCDC85A, ATP2B4, PXDN, SNTB2, RPSA, NFIL3, SLC1A2, SELENOP, PXK, NPAS2, CNP, ZDHHC20, FADS3, EZR, B2M, GPR37, MAGI2, ACTN1, POLR2F, GNG12, SECISBP2L, BTBD3, ALCAM, BCKDHB, ARHGEF10L, DCLK2, PMP2, RHEB, PAQR8, TCF4, CADPS, WIPF1, TBC1D12, ACTN4, AFF1, HS3ST5, NCAM1, AK5, WLS, RBMS3, TSC22D4, TF, ANAPC5, TSHZ2, GAB1, NUFIP2, LIMK2, AHCYL2, CNTNAP3B, CACNA1C, APP, CDKL1, DPF3, CDH4, LGR5, MKLN1, UVRAG, DPYD, ERBB3, FKBP5, FHIT, MEGF10, RPS6KA2, RGS20, AGTPBP1, KCNMB4, PCDH9, ANKIB1, ANXA2, MAML2, FUT8, KIF13A, CALM1, SPOCK3, NDE1, ARHGEF10, GRM3, DNER, MYRF, NRCAM, GLUL, SLC7A5, FGFR1, DLG2, AGPAT4, TTLL7, PARD3, ATP1B1, NPIPB5, ID2, MBNL2, ARHGAP26, MAP3K5, SERPINE2, ITFG1, VEGFA, MACF1, PPP3CA, FAM107A, KLHL32, ZNRF3, ANTXR1, FRMD4A, WWC1, HRH1, DNM3, CAMK2N1, C3, B3GAT2, CP, LIMS1, UGCG, PDXK, ZFP36L2, DSCAML1, GNG7, GEM, TACC1, SOX10, BCL6, GRID2, ENAH, IRS2, PKD2, RASSF8, PLPP3, ZHX2, CLIP1, SLC24A2, CA12, ENO1, DOCK5, GPHN, ADM, ELMO1, PDE8A, SYT11, MAP3K20, TBL1X, SMG1, PDE1A, ADGRB3, RHOBTB3, FDFT1, MAPT, FOS, C10orf90, LPIN1, SPIRE1, YWHAB, HDAC9, SPTLC2, ZBTB7C, CTTNBP2, QTMAN, TUBA1A, SIAH1, SPTAN1, BIN1, SRCIN1, GADD45A, PPP1R16B, PLEKHH1, GRID1, NIM1K, GNA14, CST3, ARFGEF3, PLCB4, PKM, ETV6, SH3GL3, PITPNC1, MEGF9, RPL13, MTUS1, SLC7A11, ANKS1B, SHROOM4, HSPB8, RBFOX1, ASPH, RICTOR, ACER3, MYOF, SH3D19, PRR5L, SEMA4D, LITAF, TMSB4X, SIK3, MT2A, ARL8A, LRRTM4, UBASH3B, DNAJC6, MYO5A, ABCC1, DOCK9, NT5DC1, REV3L, CERS2, NWD1, P4HA1, FTH1, PLCD1, PPP1R14A, VCAN, ACSBG1, SGK1, INTS10, SGIP1, CAB39L, HADHB, EFR3B, CERCAM, FMNL2, LMTK1, DTNA, GYS1, ACSL1, GRIA4, CTNNA2, FAM124A, CTNND2, PKP4, CLASP2, ROCK2, PDK4, TRIM9, PLEKHA5, FA2H, CNTN1, EMP1, SCARB2, PDE4B, HLA-E, BNC2, MAFG, SH3KBP1, SLC4A4, GLIS3, CADM1, BCAT2, BMPR1A, DLG5, ZNF280D, ZEB2, CNTNAP3, ASPA, C2CD2, ROBO1, TPST1, YPEL2, SLC6A1, RNF220, MARK4, GAPDH, TMEM63A, PLP1, RPL13A, C11orf96, LAMA1, BIK, KCNMA1, MAP4K4, EFHD1, HSPA2, HMGB1, MEIS2, XPO1, GLI3, CCDC148, ITPKB, RNF157, DCAF5, CLMN, EDIL3, TEAD1, PLEKHB1, ENTREP1, CCDC88A, PDE4D, ENPP2, CHPT1, TXNIP, LSAMP, STRN, RAB40B, KIDINS220, DAAM2, FNIP2, RNF130, LRRC4C, FBXO16, PIRT, VCL, PTPRD, MRTFB, ITPR2, ADARB2, JUNB, GPM6A, CAPN2, YY1AP1, STMN1, WWOX, NR3C1, ZKSCAN1, ZBTB16, CARNS1, NEDD4L, CADM4, REPS1, SHTN1, RNASE1, NSMCE2, MOBP, SEMA6A, CAST, AKAP6, RASGRF2, SERPINI1, PARD3B, EEF1A1, MT3, BICD1, IFITM1, TTYH2, ACSS3, KIF6, RASGEF1B, GOLGA7, CNDP1, FRMD5, REEP3, ADAMTS6, SLC5A11, PCSK5, FOSL2, TMTC2, DTNB, SLC25A37, BOC, EIF3B, ANK3, MAPKAPK2, SLC4A8, NFKBIA, EPHB1, BCAS1, NEBL, SPON1, PFKP, SNED1, CD9, ADCY8, TANC2, PTPRG, LANCL1, DPYSL5, BACE2, CSNK2A1, ATP1A2, AGAP1, SLC48A1, PNISR, GLDN, ENOX1, WDR7, QDPR, RORA, MAOB, CDK19, CABIN1, BCL2L14, PIEZO2, GRIP1, LAMC1, EXOC6B, MYO9A, MAP4, LIMCH1, GRIA2, EPN2, RPS8, CHL1, NCAN, PTK2, PDLIM5, SPOCK1, TPM4, DENND4A, IGFBP5, NLGN4Y, NMU, FNDC3B, NENF, VAMP2, MAPK10, PRKG1, SNX1, SFXN5, OLIG2, DOCK4, ERMN, MATN2, PRDM16, PTPRM, FYN, SSH2, FOXP1, SERPINA3, KALRN, LRRFIP2, PLCL1, PPM1H, OSBPL11, SPP1, SLC44A1, ARID5B, BACE1, AQP4, ZNF536, KLK6, PRKCA, CPNE8, NAPEPLD, CPM, VWA1, C1orf21, KCNIP4, ZNF638, CREB3L2, GBE1, PKNOX2, KMT2E, CAMK2D, LRRC8D, RPS9, PDK1, ARHGEF26, GPT2, RHOU, PTPRZ1, UBL3, ST6GAL1, COL4A5, PRICKLE2, RPL21, AGT, UNC5C, NCAM2, PDE4DIP, TIPARP, MLC1, MT1X, OSMR, ELOVL1, RAB30, ADAM10, ST18, RTN4, P2RX7, CD44, CSGALNACT1, PPP1R3C, EHD2, CHI3L1, GNAO1, APLNR, GSN, COL27A1, EPB41L2, NFIA, RALGDS, AMER2, FAM107B, S100A10, STAT3, HIF3A, MDGA2, EIF1, PITPNM2, DGKD, SERINC3, TMBIM6, SOD2, SERINC1, PIP4K2A, ATP10B, CMTM5, HK1, RHOB, KCTD8, ADIPOR2, PDE8B, ST6GALNAC3, TMEM59, ATG7, PFKFB3, PLAAT3, OTUD7A, RAP1GDS1, RGL3, RAP1A, RYBP, TFRC, COLEC12, AKAP13, MAN1C1, MOB3B, SLC24A4, MAP3K13, PALLD, LYST, S100B, NRXN3, MARCKSL1, MT-ND3, MTDH, MT-ATP6, SUN2, NALCN, SLC12A2, IGFBP7, TNC, PHLDB1, NUDT3, EFNA5, HSP90AA1, PEBP1, PRRX1, GJB1, RASGRF1, LAMP1, SOX8, TSC22D1, ZNF3, TSC22D2, EHBP1, UBE2E2, PRKN, DHRS3, LDHA, OPCML, CNTNAP4, NAALADL2, HSPA1A, GLG1, EVI2A, YWHAQ, APLP1, APC, KLHL4, ATF3, NLGN1, KCNA7, WDR20, CLEC16A, CRISPLD1, FAM162A, FARP1, HDAC7, KLF6, TUBB4A, RBPJ, FOXN2, CACNA2D1, OPALIN, ADAM12, ITGA7, SETD5, WWTR1, BAIAP2, GABRB1, TTC28, FBXO32, ABCA1, ATG4C, PLCB1, MAPK4, IRAG1, LPAR1, PRRG1, SLCO3A1, DGKG, INTS6, TCF12, DBI, TPPP, ARRDC3, PLPPR1, ARAP2, TJP2, RASD1, CDH20, FGF2, CIRBP, SORBS1, PGAM2, DOK5, MTSS2, PRNP, RTN3, TMEFF2, CDKN1C, ADGRA3, RNF19A, QKI, EFCAB3, FAM13C, ABCD4, VIM, SLAIN1, RFX4, PLD1, MFHAS1, CNTN2, TEX2, CADM2, CLDN11, SAMD4A, COLGALT2, RNF114, KPNB1, RHOQ, PDK3, EFEMP1, GYG2, TRIO, FRMD4B, APOD, SYNJ2, DCLK1, PRKCE, NOTCH2, PPIA, ABR, RCAN2, DPP10, MRTFA, GBP2, UGT8, CD99, SGK3, VOPP1, GFAP, LIPA, CADPS2, ITGA6, ADAM23, USP54, PITPNA, DIP2C, FAF1, VGLL4, MSI2, MOG, PTGDS, OLIG1, LTBP1, PIK3C2B, ALDH1L1, FEZ1, RAPGEF5, NUCKS1, HHIP, SPTBN1, SRGAP1, PAPSS1, SRPK2, SIRT2, RNASEL, FAM171A1, KAZN, JUND, HILPDA, IFITM3, SLC38A1, DPYSL3, HIP1, COBL, TMBIM1, HHATL, LPP, MBP, CREB5, CALM2, OGFRL1, IL1RAPL1, LHPP, STK40, NTRK2, NECAB1, RFTN2, PALM2AKAP2, ALDH2, PDZRN3, NOVA1, ALPK1, TSPAN5, MT-ND4, PLLP, ENOSF1, HSP90AB1, THBS2, GALNT15, DAAM1, ANO4, LRP1B, PLEC, RGS22, ATP8A1, SEMA3B, VRK2, CLU, NPAS3, DDR2, TGFB2, SLC1A3, GLTP, TMEM165, AHCYL1, SEC14L5, OLFM2, ADAMTS9, GBP1, CLDND1, KIF5C, NAMPT, IRF2BP2, MGST1, ADCY2, APOE

Column: 401_2021_2322_MOESM3_ESM.xlsx-Tab_3-Tab_3_Primary_oligodendrocyte_precursor_cell_marker_genes
Caption: Supplementary file3 (XLSX 1109 KB)
Genes (731): USP54, NTM, PDE8A, STMN4, APP, TMEM144, DIP2B, TGOLN2, CNTN2, FAM13A, SPATA13, FNBP1, DAB1, DOCK10, SECISBP2L, UBB, CAMK2D, TMEM163, UNC80, NEGR1, PDGFC, TNIK, FCHSD2, KCNIP1, PCDH15, LIPA, FGF14, MAGI2, PMP22, GALNT13, PEA15, EXOC6B, LHFPL6, CALM2, PRRX1, REV3L, MAP4K4, PSAP, RNF157, CACNA1D, ADARB2, ADGRB3, PADI2, CELF2, PTPRG, CADM1, PLCL1, SEMA3E, PIP4K2A, DPYSL2, GLUL, KIF26B, RAPGEF4, GRIA2, SPTLC2, RNF13, GABARAP, C1orf21, ANK2, NLGN4Y, SH3PXD2A, DGKB, ETV1, HSP90AA1, TAFA1, RAP1A, BRINP3, SYNJ2, PREX2, STK32B, VCAN, NOL4, LHFPL3, KIF6, PPP1R14A, ST6GALNAC3, LSAMP, KANSL1L, KIF13A, ABCA8, SOX5, CSMD1, MCF2L2, SEZ6L, FMNL2, GPC6, PRNP, SERPINI1, SELENOW, RUNX1T1, HTRA1, LDB3, ATP8A1, RTN4, ERBB4, NRXN2, TF, ZFPM2, ASAP1, YPEL2, GPR155, GAREM1, NIPAL3, CDH18, PLD1, SUN2, ESRRG, PIK3C2B, FA2H, TMSB4X, FAM184B, HIF3A, STMN1, EEF1A1, XYLT1, NEO1, SETD5, BCAS1, DYNC1I2, GRIA4, EPN2, SLAIN1, TNS3, CNTN1, IGSF21, PLPP4, FAR1, FADS1, SYT17, SNTG1, LPAR1, RNF220, TTLL7, PTBP2, CNTNAP5, MEGF11, DLG2, PSEN1, PLPPR1, MAP3K1, MAP3K5, ARPP21, GJB1, NFIB, ENPP2, SPOCK1, NOVA1, ARHGAP31, GPM6A, CARNS1, TSC22D1, CNTN4, MBNL2, WSB1, PREX1, ZDHHC14, MAP2, MYO1D, TMTC2, FIGN, MAML2, ANLN, SOX8, KLHL32, PLEKHH2, DNAJC6, PLXDC2, PAQR8, MYO16, ASTN2, CDK18, MOG, PHLPP1, SCD, SORT1, SLC35F1, KCNIP4, EPS15, GPR37, ERBIN, CASK, APOD, CHD7, LANCL1, QKI, SCN3A, MARK1, CHST11, CALCRL, BAALC, POGZ, SLC25A13, NAV1, NRG3, PRICKLE1, PPM1H, NEBL, KIRREL3, EGFR, CRYAB, EFHD1, MMP16, NPAS3, GNAO1, EPHB1, RNASE1, PIEZO2, AGAP1, STXBP5L, SGIP1, ACAP3, NBEA, CHN2, CDK19, AK5, PTPRJ, ITGA2, FXYD6, FRMD5, ZEB1, EEPD1, MAPK10, GAB2, MACROD2, DPP6, FTL, HSPA1A, ZBTB20, DST, FOXN3, ATP2B4, PXK, FRYL, ENOX1, HHATL, ASTN1, MDGA2, AKAP12, HHIP, LRRFIP1, IQGAP1, CLIC4, ANKIB1, DDX17, RAP1GDS1, MAG, KLHL7, SCMH1, KCNMB4, FGFR1, DLG1, OTUD7A, PDE1C, FEZ1, ACSL1, FAM107B, CSGALNACT1, LIMCH1, ITGA8, NLGN4X, CBR1, CDH13, SATB1, PLEKHB1, ANKS1B, EDIL3, FYN, MTUS1, FAXDC2, EPB41L2, RORA, MPPED2, ASB3, RIN2, MVB12B, SGK3, KHDRBS3, ACTB, GSG1L, S100B, TUBB4A, SYT11, GNAI2, ARAP2, CLU, MAN2A1, CACNA1A, DOCK4, GRIA3, PTK2, ADGRG1, COLGALT2, DLGAP1, CDKN1C, CDK14, LRRTM3, TUBA1B, MTSS2, PACS2, LRRC4C, TANC2, RNF150, ZDHHC9, FRMD4B, KLK6, SEMA5A, MAP7, ELMO1, PTPRK, ANK3, POU6F2, PARD3, PITPNC1, CADM2, GLCCI1, CCSER1, GRIK1, PRR5L, LMTK1, LAMP1, DSCAM, SDC3, GABRB3, ERGIC1, CPE, KLHL4, CNDP1, PEBP1, GRIK4, TRIO, RAB40B, BACE1, HIP1, LRRK2, ADIPOR2, CPEB4, TNKS, PDE7B, CD47, SAMD4A, TTYH2, SLC5A11, DPYSL5, UVRAG, MARCKS, ITPR2, SOX6, FERMT1, DISC1, MEGF10, MKLN1, JAM3, RYBP, AKT3, GLDN, AGTPBP1, GRIN2B, SLC24A3, ATP1B2, PPIA, ARHGEF2, GALNT10, PTMA, CERS2, OLFM2, TMTC4, RETREG1, TRIM2, TMEM108, NTNG1, RPL13A, CSRNP3, ABAT, SERINC1, MTSS1, KIAA1217, TNK2, SNX22, LITAF, NRXN1, RIMS2, DCC, TSPAN5, MPZL1, TPPP, GSN, RASGRP3, PEX5L, CNTNAP4, SLC1A3, SEMA4D, GOLGA7, TSPAN7, SHTN1, HSPA2, WWP2, SPARC, LRRTM4, PCDH17, NDRG1, NECAB1, XKR4, GAB1, NPC1, RAB30, RPS6KA5, ZEB2, RAB3IP, LPP, DOCK5, ST8SIA1, MCTP1, NDRG2, KLHL24, PTP4A2, SEC14L5, SEMA6A, SLC39A11, CLMN, HSP90AB1, SRCIN1, PDZD2, TOX, PPP1R12B, GNPTAB, IGSF8, HS6ST3, SHC3, KCND2, SLC44A5, PDGFRA, FAM171A1, FTH1, PPP1R12A, LRP1, APCDD1, TCF4, ST18, TMEFF2, OLIG2, LHPP, TAOK3, TTC28, ATP13A4, PICALM, FUT8, CADPS, APBB2, COL4A5, SLC35F3, LUZP2, CORO2B, STK32A, CSMD3, CAMK2N1, BASP1, PLAAT3, FAM110B, LARGE1, QDPR, GRM5, CACNG4, TMEM132D, CD9, DNER, ATP1B1, SMYD3, GPRC5B, PCSK6, CTNNA3, SASH1, NKAIN3, TBC1D12, YWHAQ, RAB31, MAPRE2, NTRK2, SAMD12, NTN4, DNAJB2, PTN, BMPR2, UGT8, VWA1, TRIM9, HIP1R, CTTNBP2, POLR2F, MYLK, ARNT2, CNTN3, VRK2, CALM1, SLC12A2, NKX6-2, HECW1, RALYL, OPHN1, TSC22D4, USP25, LAMP2, CNP, NTRK3, GRM7, LPGAT1, BCL2L14, TIMP2, ABCA2, ZDHHC20, ALK, CST3, SORCS3, NXPH1, KCNMA1, MOB3B, FGF1, CRB1, RGS7, RAPGEF5, PPP1R16B, OSBPL1A, TMEM87A, SH3GL3, CHST9, ZNF462, CMTM5, TMBIM6, GNAI1, RNF130, CTNND2, ARHGAP21, BCAN, NLGN3, FAM124A, PLP1, NLGN1, TACC1, ABHD2, ADAMTS4, DIAPH2, PID1, CDH10, ABCC8, PRRG1, RBMS3, CRISPLD2, SPP1, WSCD1, XKR6, OLIG1, BTBD3, TJP1, PRKG1, SLC1A1, FLRT2, NRCAM, PTGDS, DMD, KLF12, ERC2, MBP, DLC1, RTN3, ANTXR1, ERMN, NT5DC1, BIN1, DGKI, SSH2, AMER2, HDAC9, CLASP2, CLDN11, SLC8A1, ACTN4, VAMP2, SLCO3A1, SIK3, AKAP6, DYNLL1, SLC44A1, DPP10, KANK1, CAMSAP2, ATG4C, PPP1R21, PRUNE2, ANAPC5, ZNF536, GPR158, GLTP, ATCAY, GRIK2, GPR17, LRP1B, PLLP, TMEM165, COL11A1, CSPG5, COL9A1, ATP9A, FOLH1, ADGRL3, UNC5C, HS3ST5, GRID2, GAD1, CYFIP2, FGF12, NKAIN2, LRRFIP2, EVI2A, PPP2R2B, MYRF, NRXN3, PTPRD, AGPAT4, NTN1, PLA2G4C, CPD, MARCKSL1, CCP110, NELL1, NALF1, CD82, NCOA7, CREM, THRB, PKNOX2, ASPA, SERINC3, PLEKHH1, ARL8A, RHOU, SH3D19, MEGF9, ATRNL1, MYO1E, ELOVL1, LRP4, PDE1A, CA10, RIMS1, PCDH9, PXDN, ST6GAL1, TMEM59, CLDND1, ARL6IP5, SCD5, PTPRZ1, SLC48A1, RAC1, SMOC1, EIF1, SLC30A9, TUBA1A, TMEM63A, PDZRN4, SORCS1, EHBP1, FGFR2, NCAM2, RXRA, KAT2B, DAAM2, OPALIN, TAFA2, MYCBP2, MOBP, MAL, SULF2, UST, SELENOP, PRKCA, CPM, NAV2, FRMD4A, SEMA3B, SPOCK3, HEPACAM, SLCO1A2, AUTS2, C10orf90, KAZN, NFIA, ENDOD1, SCARB2, SYNE1, CSPG4, RPL15, NMNAT2, APLP1, SLC2A13, TESK2, TIAM1, BEST3, LRRN1, PDE8B, ELL2, DGKG, PIK3R1, CHD9, MAP1B, GRM3, PLCB1, ADAMTS17, FAM13C, OPCML, BRINP1, SERPINE2, RASGRF2, DPYD, NCAM1, SLC24A2, NCOA1, C1QL1, SLC1A2, MT3, ADGRV1, SNAP91, LRRC7, CTNNA2, RASGRF1, CCDC88A, PRKD1, SPRED2, GPM6B, CHL1, IL1RAPL1, CSMD2

Column: 401_2021_2322_MOESM3_ESM.xlsx-Tab_3-Unnamed_6
Caption: Supplementary file3 (XLSX 1109 KB)
Genes (813): ST6GAL1, SECISBP2L, CALCRL, ALK, CDH13, SPOCK1, USP32, SLC2A13, INSR, HSP90B1, TUBA1A, EDIL3, HLA-B, VRK2, ATXN2, PREX1, DTNB, CDH2, GSN, FABP7, WSB1, NLGN4Y, PDE1A, BMP7, SCG3, DLG1, PMP22, PLAT, GSG1L, CALR, DEPTOR, CDH19, CTNND2, LMTK1, YBX1, OLFM2, SLITRK2, GABRB1, PAG1, GPC5, GRIK2, TSHZ1, RBBP6, RPL15, NFIA, NIPAL3, GPR158, RDH11, PPP1R16B, PPP1R12A, ATP1A1, CPQ, KIAA1328, UST, VCAN, PREX2, ZNF638, KLHL4, APLP2, ZCCHC24, FYN, MPPED2, LDB3, SPTLC2, NCOA7, MYO1D, ERBIN, SEMA4D, KCNAB1, RBFOX1, LRRN1, RPL13A, RAB31, AGPAT4, SRCIN1, MOB3B, C10orf90, MAP7, LSAMP, PTPRD, NLGN3, PLCL1, PTP4A2, DGKG, ENDOD1, OPALIN, LPAR1, DBI, CCDC88A, TTYH2, CST3, TMC7, TMEM245, TMEM144, KIF26B, DPP6, CHL1, HECW2, LRRC4C, PACS2, POU6F2, ARHGAP26, FGF12, GPR37, FEZ1, DST, ITM2A, TAOK3, DAB1, PPP1R12B, LPGAT1, CLASP2, UNC80, SLCO1A2, FMNL2, SETD5, SGCB, BCAN, PRRX1, KLHL32, CHST9, LRP1B, EMILIN3, MATN2, SEZ6L, TMEFF2, DDX5, MVB12B, PRRG1, AKAP6, PDE1C, GNPTAB, PRXL2A, GRIA4, GPR17, ERBB4, CHDH, SLC44A5, ITGAV, WNK1, SATB1, CNTN2, DOCK5, LRATD1, ATCAY, OLIG2, SCD5, ELAVL4, ADGRB3, AOPEP, PTPRK, ZFP36L1, ASCL1, CPM, ANK2, ZDHHC20, NECAB1, SPOCK3, KMT5C, ZDHHC9, PKP4, TAFA2, PIK3R1, FAM13C, DUSP6, MYO16, RASGRP3, CRYAB, MCTP1, BRINP1, RUNX1T1, OMG, PIK3C2B, KIAA0930, LIMCH1, HSPA2, DPYD, SHC3, ADAMTS4, RYR2, PCSK6, RYBP, GABRA3, GAREM1, SPRY4, CLDN11, SERPINE2, RALYL, NLGN4X, ABHD2, TTLL7, ITGA8, ERGIC1, CSRNP3, SUN2, PTN, EEPD1, STK32B, TMEM63A, SSH2, ASIC1, EVI2A, MAP1B, SHROOM4, SPATA13, BRINP3, NEO1, LHPP, TBC1D12, DOCK4, FXYD6, COL9A1, FBXL7, RPL13, MAP4K4, C1QL1, UGT8, CLMN, DIP2B, FOLH1, HSPA13, SH3GL3, PICALM, SC5D, FRYL, MT2A, GNAO1, RPS3A, DLC1, FRMD4B, NOVA1, SCRG1, QKI, KCNIP4, LRRFIP2, PARD3, TOX, CANX, ST6GALNAC3, DAG1, ACYP2, GRM3, SELENOT, ANKIB1, ASTN1, SORT1, CLSTN1, GRID2, CLU, TMEM165, SOX4, RAPGEF4, MAP4, RNF220, DSCAM, PTBP2, FA2H, OLIG1, KIF1B, APLP1, H3-3A, TNFRSF21, GALNT13, RETREG1, SPG11, MAML2, SPARCL1, HHIP, SLC4A8, NRXN2, CASK, HSP90AB1, SYT11, MAL, MBNL2, SLC5A11, MARCKS, ALCAM, SSPN, QDPR, DPYSL5, PLPP4, STK32A, TSPAN7, DENND5A, CA10, ADAMTS17, CDH10, EEF1A1, CSMD3, FGF1, MAP2, TNS3, TSPAN3, COL20A1, SPRED2, GNAI1, B2M, KCND2, UVRAG, MAP3K1, APCDD1, ADGRG1, TF, LRRTM3, FGFR1, DPYSL2, PDGFC, DPY19L3, PLA2G4C, FGF14, KCNIP1, ITPR2, SLC30A9, NCALD, SLC35F1, LRP1, SEMA3E, GRM5, ENOSF1, OTUD7A, PDZRN4, LMO3, HTRA1, DTNA, FRMD5, MAG, TMEM132D, ARNT2, PHLPP1, EPB41L2, SEMA5A, PLAAT3, ENOX1, SULF2, ACTG1, ADGRL3, CTNNA3, CNDP1, TTLL5, ASH1L, MYT1, XYLT1, MOG, FIGN, LUZP2, TJP1, TMEM163, KIF6, PLEKHH1, PSEN1, NFIB, PIP4K2A, SCN3A, WWOX, NKAIN3, ANLN, PRUNE2, TIMP3, SPRED1, OPCML, ETV5, NXPH1, HSPA8, SDC3, TOM1L2, ITGB8, PTK2, NLGN1, NAV1, PPM1H, CELF2, DCC, FAM171A1, STMN1, RAP2A, PTMA, JAM3, SLC38A1, ZDHHC14, GJB1, RAPGEF5, SLAIN1, AGTPBP1, COL6A1, MYLK, KAT2B, SLC25A13, MSMO1, TNKS, GAPDH, TRIM2, MKLN1, LHFPL3, CNTNAP4, SNX13, SCN2A, CNTNAP5, NLGN2, NRCAM, ACSL3, LINGO1, FCHSD2, SELENOP, HSD17B12, FAM171B, LMO4, MAGI2, NTRK2, COL11A1, FAM110B, MT3, FTL, KIF13B, FUT8, RASGRF1, XKR4, SORCS3, SLC1A2, PADI2, RIN2, SOX2, MTSS2, BACE1, GLCCI1, CD81, HECW1, DOCK3, LRP4, TNK2, PDE8B, IGSF11, SYT17, FERMT1, TUBB4A, MPZL1, ABAT, PTPRZ1, TMT1A, PCDH17, RAMP1, ATP2B4, CADM1, KLK6, GPR155, ATP1A2, TAFA1, SOX5, PAM, ITPKB, THY1, PHLDA1, EPS15, NRXN3, NOL4, PAQR8, KLF12, LDLRAD3, NDRG1, TMTC4, LAMA4, REV3L, ESRRG, ST6GAL2, TSPAN5, PRR5L, PPP3CA, ATRNL1, PDIA3, PLXDC2, BIN1, SGK3, GLTP, WDFY2, ZNF462, HDAC9, TJP2, ARHGAP12, ATP8A1, PLD1, CD82, UBE2E2, MYO1E, ENPP2, SV2A, TENM1, GOLM1, BAMBI, CADPS, IQGAP1, OLFM1, DNER, IL1RAP, HHATL, C1orf21, RGS7, NKAIN2, RAB40B, AFAP1, RORA, NSG2, LRRN3, GPM6A, NTN1, GABRB3, LIPA, OSBPL1A, HLA-C, PLPPR1, MTUS1, PDE8A, DLGAP1, CNP, SMOC1, DAAM2, THRB, HLA-A, SLC24A2, RNF150, PEBP1, SCG2, HS3ST5, IDH1, POGZ, PTPRE, SLC39A11, PSAP, ANAPC5, POU3F3, EGFR, KIF13A, TMSB4X, NPAS3, DIAPH2, B3GNT7, FTH1, RCN2, LRRTM4, SEMA3B, NFASC, GPM6B, DGKB, PALLD, PLP1, BGN, NTN4, GNAS, HMGCS1, ZEB2, ARHGAP21, ACTN4, NTRK3, ARAP2, PTPRG, YPEL2, CD59, ZNF536, H3-3B, RPL3, NONO, DIXDC1, SORCS1, PLPPR5, ATP2A2, PAK3, SPCS2, CDK14, POLR2F, KLHL7, TPPP, DOCK10, KCNMA1, AUTS2, PGRMC1, NEGR1, GLRB, RIMS2, RAB2A, CCSER1, GUCY1A2, DLL3, SLC38A2, PRKG1, TMTC2, MMP16, MAGED1, EPN2, NAV2, GAB1, KAZN, NRXN1, RTN4, GREB1L, TMEM108, PRKCA, LRRC7, CLIC4, RAB3IP, TMBIM6, NDE1, CCDC50, TRIO, CRB1, PDE7B, BCHE, APOD, CNTN3, ATP1B2, CDC14B, ADARB2, CHN2, DNAJB2, CRTAC1, CHST11, PBX1, CPEB4, FADS2, RNASE1, NLK, PPT1, PPP1R21, ABCA8, CRISPLD2, SCD, CDK19, ELL2, CNTN1, RPS28, SLC8A1, ARID4B, GPC6, LAMP2, PPP2R2B, GAB2, ASAP1, HSP90AA1, GLDN, KIRREL3, STXBP5L, GLUL, SAMHD1, HNRNPK, PPP1R14A, MDGA2, SLC24A3, KCNMB4, SNX22, ADIPOR2, SASH1, HSPA5, CLDND1, PIEZO2, IL6ST, SHTN1, SLC22A17, SIK3, CNN3, NT5DC1, SLC12A2, MAN2A1, NT5E, ARPP21, PDZD2, PCDH15, GRM7, TSC22D1, CYFIP2, DSEL, OPHN1, IGSF21, VEGFA, SNX29, FAM124A, SH3PXD2A, RPL23, CSPG4, DLG2, IL1RAPL1, EFHD1, RTN1, PDGFRA, MBP, SLC35F3, NOTCH2, CDK18, ASPA, IFI6, MAN1A2, TRIM9, CPE, RERE, USP54, MYRF, FLRT2, ATP2B1, ETV1, PTGDS, NTNG1, HS6ST3, KANK1, ITGA2, LRRK2, ATG4C, BTG1, ZEB1, DNAJC6, RNF130, ANKS1B, PLEKHB1, ST18, NALF1, NDFIP1, PXK, FNBP1, SLC22A23, ACSL1, EPHB1, FAM107B, WSCD1, SNTG1, BAZ2B, DPP10, KANSL1L, NBEA, C1QL2, TESK2, CSMD2, TXNIP, CDH18, SOX8, PLCB1, AMER2, ENO1, EIF2AK2, PHYHIPL, CADM2, RAP1GDS1, PCDH9, BCAS3, ST8SIA1, MTSS1, ASB3, ALDOC, ADGRV1, COL4A5, ERMN, SEC14L5, PRCP, RASGRF2, SLC8A3, ACTB, BTBD3, PID1, EXOC6B, PCYOX1, CDKN1C, GPR37L1, GRIA3, NECTIN3, KHDRBS3, ZMAT3, ZBTB20, SOX10, ZFPM2, SPP1, PEX5L, SLC6A1, SOX6, CACNG4, CACNA1A, CSPG5, SLC1A1, NCKAP5, PDIA6, AK5, HIP1R, BASP1, SYNJ2, ATP6AP2, ASTN2, GALNT10, SLC44A1, HIPK2, LANCL1, SAMD12, GRIA2, MEGF11, CTNNA2, UNC5C, KLHL24, CSMD1, MOBP, ITCH, GRIK1, PLPP3, RHOBTB3, ATP1B1, ARHGAP31, CARNS1, SLCO3A1, SESTD1, ABCA2, BAALC, FAR1, PLPP1, PRICKLE1, PMP2, DIP2C, TCF4, ELMO1, ANK3, FGFR2, ATP9A
